Paper: PMC5975957
Gene lists read by software from the paper's tables and supplementary files (Rummagene). Names were converted to human gene symbols, whatever the organism studied; row order is not kept.

Column: v1.xml-Table_1-WDR
Genes (14): CDC20, CHAF1B, DCAF1, EED, GNB3, LRRK2, PAFAH1B1, PALB2, PPP2R2A, RACK1, RBBP5, SEC31A, WDR5, WDR77
